Paper: PMC12137078
Source: Rummagene, which extracts columns of genes from supplementary tables. Genes are given as human symbols even where the study used another organism, and not in the table's order.

Column: Table1.xlsx-Sheet1-Original; Table1.xlsx-Sheet1-Gene
Genes (7): STAMBPL1 MPND MYSM1 EIF3H PSMD14 PSMD7 PRPF8
